Source: Rummagene, which extracts columns of genes from supplementary tables. Genes are given as human symbols even where the study used another organism, and not in the table's order.

Genes (9): ASGR1, NPC1L1, APOC3, PCSK9, LPL, LPA, ANGPTL4, APOA5, LDLR
Column: v1.xml-Table_1-Gene

Paper: PMC5584563
